Paper: PMC13802196
Source: Rummagene, which extracts columns of genes from supplementary tables. Genes are given as human symbols even where the study used another organism, and not in the table's order.

Column: v1.xml-Table_9-Gene
Genes (11): ADRB2, BAX, BCL2, HMOX1, IL6, MYH6, MYH7, NFE2L2, NPPA, NPPB, TNF
